Paper: PMC5445258
Gene lists read by software from the paper's tables and supplementary files (Rummagene). Names were converted to human gene symbols, whatever the organism studied; row order is not kept.

Column: awx082.nxml--Gene
Caption: on average, 31 variants per individual passing quality control filters. Findings are presented in **Table 1**  Previously published variants in ALS or other diseases that have been found in the current study in either patients or controlsTARDBPDCTN1ALS2CHMP2BSQSTM1TREM2FIG4VCPSETXOPTNPRPHANGFUSPFN1VAPBSOD1NEFHUBQLN2
Genes (18): ALS2 ANG CHMP2B DCTN1 FIG4 FUS NEFH OPTN PFN1 PRPH SETX SOD1 SQSTM1 TARDBP TREM2 UBQLN2 VAPB VCP
